Paper: PMC11771692
Source: Rummagene, which extracts columns of genes from supplementary tables. Genes are given as human symbols even where the study used another organism, and not in the table's order.

Column: LIV-45-0-s001.pdf-4-TGFA
Genes (10): F2, CD24, TP73, BDNF, EDN1, CAPN6, TGFB1, NLRX1, ATF6, OSM
